Paper: PMC11192779
Source: Rummagene, which extracts columns of genes from supplementary tables. Genes are given as human symbols even where the study used another organism, and not in the table's order.

Column: mmc5.xlsx-Suppl_Table_4_MMP9_proteins-Ensembl_Gene_ID
Genes (1727): AARS1, AASDHPPT, ABCC4, ABCD1, ABCD3, ABCE1, ABCF2, ABCF3, ABHD10, ABHD14B, ACAA1, ACAA2, ACAD9, ACADM, ACADVL, ACAT1, ACAT2, ACBD3, ACIN1, ACLY, ACO1, ACO2, ACOT1, ACOT7, ACOX1, ACP1, ACP2, ACSL3, ACSL4, ACTA1, ACTB, ACTBL2, ACTG1, ACTG2, ACTL6A, ACTL8, ACTN1, ACTR1A, ACTR2, ACTR3, ADGRE5, ADH5, ADI1, ADK, ADPGK, ADRM1, ADSL, ADSS2, AFG3L2, AGPS, AGTRAP, AHCY, AHCYL1, AHNAK, AHSA1, AHSG, AIFM1, AIMP1, AIMP2, AIP, AK1, AK2, AKAP12, AKAP8L, AKR1A1, AKR1B1, AKR7A2, AKT2, ALB, ALDH18A1, ALDH1B1, ALDH5A1, ALDH7A1, ALDH9A1, ALDOA, ALDOC, ALPI, ALPP, AMPD2, ANKHD1, ANKRD17, ANP32A, ANP32B, ANP32E, ANXA1, ANXA11, ANXA2, ANXA3, ANXA4, ANXA5, ANXA6, ANXA7, AP1B1, AP1G1, AP2A1, AP2B1, AP3B1, APEH, APEX1, API5, APIP, APMAP, APOL2, APRT, ARAF, ARCN1, ARF1, ARF3, ARF4, ARF5, ARFGEF2, ARFIP2, ARHGDIA, ARHGEF1, ARIH1, ARL6IP1, ARL6IP5, ARL8A, ARMC6, ARPC1B, ARPC2, ARPC3, ARPC4, ARPC5, ARRB1, ASAH1, ASH2L, ASMTL, ASNS, ASS1, ATF1, ATG3, ATG4B, ATIC, ATL2, ATL3, ATP1A1, ATP1A2, ATP1B1, ATP1B3, ATP2A1, ATP2A2, ATP5F1A, ATP5F1B, ATP5F1C, ATP5F1D, ATP5MF, ATP5MK, ATP6AP2, ATP6V1A, ATP6V1B2, ATP6V1C1, ATP6V1H, ATXN10, ATXN2L, AUP1, B4GALT1, BABAM2, BAG2, BAG3, BAIAP2L1, BASP1, BAX, BCAP31, BCCIP, BCLAF1, BID, BLVRA, BLVRB, BPNT1, BRCC3, BSG, BST2, BTF3, BTF3L4, BUB3, BZW1, BZW2, C11orf58, C1QBP, CACYBP, CAD, CALD1, CALM3, CALR, CALU, CAND1, CAP2, CAPG, CAPN1, CAPN2, CAPN7, CAPNS1, CAPRIN1, CAPZA1, CAPZA2, CAPZB, CARHSP1, CARM1, CAST, CAT, CBFB, CBR1, CCAR2, CCDC117, CCDC124, CCDC43, CCDC47, CCDC6, CCDC86, CCT2, CCT3, CCT4, CCT5, CCT6A, CCT7, CCT8, CD151, CD276, CD44, CD46, CD55, CD59, CD63, CD99, CDC123, CDC23, CDC37, CDC42, CDC50A, CDK1, CDK2, CDK4, CDK6, CDK9, CDKN2A, CDV3, CERS2, CERT1, CES3, CFL1, CFL2, CHAC2, CHCHD3, CHCHD4, CHMP2A, CHMP4B, CHMP5, CIAO1, CIAPIN1, CKAP4, CKB, CLIC4, CLINT1, CLIP1, CLNS1A, CLPB, CLPTM1, CLPX, CLTA, CLTB, CLTC, CLU, CLUH, CMBL, CMPK1, CNBP, CNDP2, CNP, CNPY2, CNPY3, COASY, COLGALT1, COMT, COPA, COPB1, COPB2, COPE, COPG1, COPS2, COPS3, COPS5, COPZ1, COQ9, COTL1, COX15, COX4I1, COX5A, COX5B, COX6B1, COX6C, CPNE1, CPNE3, CPS1, CPSF2, CPT1A, CPT2, CREG1, CRIP1, CRIP2, CRK, CRKL, CRYZ, CS, CSDE1, CSE1L, CSNK2A1, CSRP1, CSTB, CSTF2, CTBP2, CTH, CTNNA1, CTPS1, CTPS2, CTSA, CTSC, CTSD, CTSV, CTSZ, CUL1, CUL2, CUL4A, CUL4B, CYB561D2, CYB5B, CYB5R3, CYBA, CYC1, CYCS, CYRIB, DAB2, DAD1, DAP3, DARS1, DARS2, DAZAP1, DBN1, DBNL, DBR1, DCD, DCPH1, DCPS, DCTN1, DCTN2, DCTN5, DCTPP1, DCUN1D1, DDAH1, DDB1, DDI2, DDOST, DDX1, DDX17, DDX19B, DDX39A, DDX3X, DDX42, DDX46, DDX5, DENR, DES, DFFA, DHCR24, DHCR7, DHX15, DHX36, DHX9, DIABLO, DIAPH1, DLAT, DLD, DLST, DMAC1, DMD, DNAAF5, DNAJA1, DNAJA2, DNAJB1, DNAJB11, DNAJB4, DNAJB6, DNAJC10, DNAJC7, DNLZ, DNM1L, DNMBP, DNPH1, DPM1, DPM3, DPP3, DPYSL2, DRG2, DSTN, DTYMK, DUS2, DUS3L, DUT, DYNC1H1, DYNC1I2, DYNC1LI1, EARS2, ECE1, ECHDC1, ECHS1, ECI2, EDC4, EDF1, EEF1A1, EEF1A2, EEF1G, EEF2, EFEMP1, EFHD2, EFTUD2, EGFR, EHD1, EIF1AD, EIF1AX, EIF2A, EIF2B1, EIF2B2, EIF2B5, EIF2S1, EIF2S2, EIF2S3, EIF3A, EIF3B, EIF3C, EIF3D, EIF3E, EIF3F, EIF3G, EIF3H, EIF3I, EIF3J, EIF3L, EIF4A1, EIF4A3, EIF4B, EIF4E, EIF4G1, EIF4G2, EIF4H, EIF6, ELAC2, ELAVL1, ELMO2, ELOB, ELOC, ELP2, EMC1, EMC2, EMC7, EMD, EML4, ENAH, ENO1, ENO2, ENO3, ENOPH1, ENOSF1, EPB41L2, EPPK1, EPRS1, EPS15L1, ERGIC1, ERGIC3, ERLIN2, ERO1A, ERP29, ERP44, ESD, ESYT1, ESYT2, ETF1, ETFA, ETFB, ETFDH, ETHE1, EXOSC4, EXOSC7, EZR, F11R, FABP5, FADS1, FAF1, FAF2, FAH, FAHD2A, FAM120A, FAM50A, FARSA, FARSB, FASN, FASTKD4, FBLN1, FDPS, FDX1, FECH, FEN1, FERMT2, FH, FHL2, FKBP10, FKBP1A, FKBP1B, FKBP2, FKBP3, FKBP4, FKBP5, FKBP9, FLNA, FLNB, FLVCR1, FLYWCH2, FN3K, FOXK1, FSCN1, FTH1, FTL, FUBP1, FUBP3, FXN, FXR1, G3BP1, G3BP2, G6PD, GABARAPL1, GAGE10, GAGE2A, GALE, GALK1, GALNT2, GAMT, GANAB, GAPDH, GAPDHS, GAPVD1, GARS1, GATB, GBE1, GBF1, GCHFR, GCLC, GCLM, GCN1, GDA, GDI1, GDI2, GEMIN5, GFER, GFM1, GFPT1, GINS1, GINS4, GIPC1, GLA, GLB1, GLO1, GLOD4, GLRX3, GLUD1, GMPS, GNAI2, GNAI3, GNAS, GNB1, GNB2, GNE, GNPDA1, GNPNAT1, GNS, GOLIM4, GOLM1, GOLPH3, GOLT1B, GORASP2, GOT1, GOT2, GPD2, GPI, GPS1, GRHPR, GRN, GRPEL1, GRSF1, GRWD1, GSDME, GSK3B, GSN, GSPT1, GSPT2, GSR, GSS, GSTM3, GSTO1, GSTP1, GTF2I, GTF3C4, GYG1, GYS1, H2AC20, H2BC18, H2BC21, H3Y2, HACD2, HACD3, HACL2, HADHA, HADHB, HARS1, HAT1, HCCS, HCFC1, HDAC1, HDAC2, HDGF, HDHD5, HDLBP, HEBP1, HECTD1, HEXIM1, HGH1, HGS, HINT1, HK2, HLA-A, HLA-B, HLA-C, HMGCS1, HMGN5, HMOX1, HNMT, HNRNPA0, HNRNPA1, HNRNPA2B1, HNRNPA3, HNRNPAB, HNRNPC, HNRNPD, HNRNPDL, HNRNPF, HNRNPH2, HNRNPH3, HNRNPK, HNRNPM, HNRNPU, HNRNPUL1, HNRNPUL2, HOOK3, HPD, HPDL, HPRT1, HSD17B10, HSD17B4, HSDL2, HSP90AA1, HSP90AB1, HSP90B1, HSPA4, HSPA4L, HSPA5, HSPA6, HSPA8, HSPA9, HSPB1, HSPBP1, HSPD1, HSPE1, HSPH1, HTATIP2, HTATSF1, HUWE1, IARS1, IARS2, ICAM1, IDE, IDH1, IDH2, IDH3A, IDH3B, IDH3G, IDI1, IFI30, IFI35, IFITM3, IGBP1, IGF2BP3, IGF2R, ILF2, ILF3, IMMT, IMPA1, IMPA2, IMPDH1, IMPDH2, INF2, IPO5, IPO7, IPO9, IQGAP1, ISCA2, ISOC1, ITGB1, ITPA, IVD, IWS1, JMJD6, JPT1, JPT2, JUP, KANK4, KARS1, KHDRBS1, KHSRP, KIF11, KIF5B, KIFBP, KLC1, KLC4, KMT2A, KPNA1, KPNA2, KPNA3, KPNA4, KPNA6, KPNB1, KRT1, KRT10, KRT17, KRT18, KRT2, KRT6C, KRT8, KRT9, KTN1, KYNU, L3HYPDH, LACTB2, LAMA5, LAMB1, LAMC1, LAMP1, LAMP2, LANCL1, LAP3, LARS1, LARS2, LASP1, LDHAL6A, LDHB, LDHC, LETM1, LGALS1, LGALS3BP, LIG1, LIMA1, LIN7C, LMAN1, LMAN2, LMAN2L, LMNA, LMNB1, LMNB2, LONP1, LPCAT1, LPP, LRBA, LRPAP1, LRPPRC, LRRC40, LRRC47, LRRFIP1, LTA4H, LTV1, LUC7L2, LUC7L3, LXN, M6PR, MACF1, MAGED2, MAGOH, MALSU1, MAN2B1, MANF, MAP2K2, MAP2K3, MAP4, MAP7, MAPK1, MAPK3, MAPRE1, MAPRE2, MARCKSL1, MARS1, MARS2, MAT2A, MAT2B, MATR3, MAZ, MBNL2, MCAM, MCCC2, MCM2, MCM3, MCM4, MCM5, MCM6, MCM7, MCMBP, MDH1, MDH2, ME1, MECR, MED20, MEMO1, MEPCE, MESD, METAP2, METTL1, MFF, MGST3, MIA3, MIPEP, MIX23, MLEC, MMP9, MNAT1, MOB1A, MOCS2, MOGS, MPST, MPZL1, MRI1, MRPL1, MRPL13, MRPL15, MRPL16, MRPL18, MRPL19, MRPL2, MRPL24, MRPL37, MRPL38, MRPL39, MRPL4, MRPL42, MRPL46, MRPL47, MRPL48, MRPL58, MRPS10, MRPS18A, MRPS22, MRPS27, MRPS28, MRPS30, MRPS35, MRPS5, MRPS9, MSH2, MSI2, MSMO1, MSN, MTA2, MTAP, MTARC1, MTHFD1, MTHFD1L, MTHFD2, MTRR, MTX1, MVP, MXRA7, MYG1, MYH10, MYH13, MYH9, MYL12B, MYL6, MYL9, MYO1B, MYO1C, MYO1E, MYOF, NAA10, NAA15, NACA, NACAD, NADK2, NAE1, NAGK, NAMPT, NANS, NAP1L1, NAPA, NARS1, NARS2, NASP, NAXE, NCAPD2, NCAPG, NCAPH, NCBP1, NCBP2, NCCRP1, NCLN, NCSTN, NDRG3, NDUFAB1, NDUFAF3, NDUFAF7, NDUFB2, NDUFB8, NDUFS2, NDUFS6, NDUFS7, NDUFS8, NDUFV1, NELFB, NENF, NFKB2, NFS1, NFU1, NHERF1, NHERF2, NIBAN2, NIPSNAP1, NIPSNAP2, NIT2, NLN, NMD3, NME1, NME2, NMT1, NNMT, NNT, NOB1, NOL3, NONO, NPEPPS, NPM1, NQO1, NQO2, NRDC, NSDHL, NSFL1C, NSUN2, NTMT1, NUCB1, NUCKS1, NUCLEOLIN, NUDC, NUDCD1, NUDCD2, NUDT3, NUDT4, NUDT5, NUDT9, NUMA1, NUP155, NUP160, NUP205, NUP214, NUP43, NUP85, NUP88, NUP93, NUP98, NXN, OAT, OCIAD1, OGA, OGDH, OGFR, OGT, OLA1, ORMDL1, OSBP, OSBPL9, OSTF1, OSTM1, OTUB1, OTUD5, OTUD6B, OTULIN, OXCT1, OXSR1, P3H1, P4HA1, P4HA2, P4HB, PA2G4, PABPC1, PABPC1L, PABPC4, PACSIN2, PACSIN3, PAFAH1B1, PAFAH1B2, PAFAH1B3, PAICS, PAIP1, PAK2, PARK7, PARVA, PAWR, PBK, PC, PCBP1, PCBP2, PCMT1, PCNA, PCNP, PCYOX1, PDAP1, PDCD4, PDCD5, PDCD6, PDCD6IP, PDE12, PDHA1, PDHB, PDIA3, PDIA4, PDIA6, PDLIM1, PDLIM5, PDXK, PDXP, PEBP1, PELP1, PES1, PEX14, PEX19, PFAS, PFDN2, PFKL, PFKM, PFKP, PFN1, PFN2, PGAM1, PGD, PGK1, PGLS, PGM1, PGM2, PGM3, PGP, PGRMC1, PGRMC2, PHB1, PHB2, PHF23, PHF5A, PHGDH, PHPT1, PIGS, PIR, PITPNB, PKM, PKN2, PLA2G4A, PLD3, PLEC, PLIN3, PLOD1, PLOD2, PLOD3, PLP2, PLS3, PLXNB2, PM20D2, PMM2, PMPCA, PMPCB, PMVK, PNO1, PNP, PNPT1, POGLUT3, POLA2, POLD1, POLDIP2, POLE3, POLR1C, POP7, POR, POTEE, POTEF, PPA1, PPA2, PPAT, PPIA, PPIAL4C, PPIB, PPID, PPIF, PPIH, PPIL1, PPM1G, PPME1, PPP1CA, PPP1CC, PPP1R12A, PPP1R14B, PPP1R2B, PPP1R8, PPP2CB, PPP2R1A, PPP2R1B, PPP2R2A, PPP2R5D, PPP4C, PPP5C, PPP6C, PPT1, PRDX1, PRDX2, PRDX3, PRDX4, PRDX5, PRDX6, PREP, PRKACB, PRKAR1A, PRKAR2A, PRKCSH, PRKDC, PRMT1, PRMT5, PROCR, PRPF19, PRPF4, PRPS1, PRPS2, PRPSAP1, PRPSAP2, PRRC1, PRRC2C, PRSS56, PSAP, PSAT1, PSMA1, PSMA2, PSMA3, PSMA4, PSMA5, PSMA6, PSMA7, PSMB1, PSMB2, PSMB4, PSMB5, PSMB6, PSMB7, PSMC1, PSMC2, PSMC3, PSMC5, PSMC6, PSMD1, PSMD11, PSMD12, PSMD13, PSMD2, PSMD3, PSMD4, PSMD5, PSMD6, PSMD7, PSMD8, PSMD9, PSME3, PSME3IP1, PSME4, PSMG1, PSMG2, PSPH, PTBP1, PTBP3, PTGES2, PTGES3, PTGS1, PTMA, PTMS, PTPA, PTPN1, PTPN11, PURA, PUS1, PUS7, PXN, PYCR1, PYCR2, PYGB, PYGL, PYM1, QARS1, QNG1, QPRT, QSOX2, RAB10, RAB11B, RAB14, RAB1A, RAB21, RAB2A, RAB32, RAB35, RAB5A, RAB5B, RAB5C, RAB6A, RAB7A, RAB9A, RAC1, RACK1, RAD21, RAD23A, RAD23B, RAD50, RAE1, RALY, RAN, RANBP1, RANBP10, RANBP2, RANBP3, RANBP9, RANGAP1, RAP1A, RAP1B, RAP1GDS1, RARS1, RBBP4, RBBP7, RBM10, RBM12, RBM17, RBM25, RBM39, RBM4, RBM8A, RBMX, RBX1, RCC1, RCN1, RCN2, RCN3, RDH10, RDH11, RDX, RECQL, RELA, RER1, REXO2, RFC4, RFC5, RGS10, RHEB, RHOA, RHOC, RIOK1, RIOK2, RNASEH2B, RNF114, RNF20, RNPEP, ROCK2, RPA2, RPAP3, RPL10, RPL10A, RPL11, RPL12, RPL13, RPL13A, RPL14, RPL15, RPL17, RPL18, RPL18A, RPL19, RPL21, RPL22, RPL23, RPL23A, RPL24, RPL26, RPL27, RPL27A, RPL28, RPL29, RPL3, RPL30, RPL31, RPL34, RPL35, RPL35A, RPL36, RPL36AL, RPL37, RPL4, RPL5, RPL6, RPL7, RPL8, RPL9, RPLP0, RPN1, RPN2, RPRD1A, RPS10, RPS11, RPS13, RPS14, RPS15, RPS15A, RPS16, RPS19, RPS2, RPS20, RPS21, RPS23, RPS26, RPS27, RPS27A, RPS28, RPS29, RPS3, RPS3A, RPS4X, RPS4Y1, RPS5, RPS6, RPS6KA3, RPS7, RPS8, RPSA, RRBP1, RRM1, RRM2, RTCB, RTF2, RTN3, RTN4, RTRAF, RUVBL2, S100A13, S100A4, SACM1L, SAE1, SAFB, SAFB2, SAR1A, SARNP, SARS1, SBDS, SCAF1, SCARB1, SCCPDH, SCFD1, SCRN1, SDCBP, SDF2, SDF2L1, SDHA, SDHAF2, SDHB, SDHC, SEC11A, SEC13, SEC14L1, SEC22B, SEC23A, SEC24C, SEC31A, SEC61A1, SEC61G, SEC63, SEL1L, SELENBP1, SEPHS1, SEPTIN2, SEPTIN7, SEPTIN9, SERBP1, SERPINB1, SERPINH1, SET, SF1, SF3A1, SF3A2, SF3A3, SF3B1, SF3B2, SF3B3, SF3B4, SFN, SFPQ, SFXN1, SGTA, SH3GL1, SH3GLB2, SH3PXD2B, SHC1, SHMT2, SHTN1, SIGMAR1, SKP1, SLC16A3, SLC1A5, SLC25A1, SLC25A10, SLC25A13, SLC25A17, SLC25A22, SLC25A3, SLC25A31, SLC25A4, SLC25A5, SLC25A6, SLC39A14, SLC3A2, SLC7A5, SLIRP, SLK, SMARCAD1, SMARCC2, SMC2, SMC4, SMS, SMU1, SND1, SNRNP200, SNRNP70, SNRPA1, SNRPD1, SNRPD3, SNRPE, SNRPF, SNX1, SNX12, SNX2, SNX27, SNX3, SNX6, SOAT1, SOD1, SORD, SORT1, SP1, SPAG7, SPAG9, SPART, SPR, SPTAN1, SPTBN1, SRM, SRP14, SRP19, SRP68, SRPRB, SRRM2, SRRT, SRSF1, SRSF3, SRSF6, SRSF7, SRSF8, SSB, SSR1, SSR3, SSR4, SSU72, ST13, STAG2, STAM, STAT1, STAT3, STIP1, STK26, STMN1, STMN2, STOM, STOML2, STRAP, STRN, STRN4, STT3A, STT3B, STUB1, STX7, STXBP1, SUB1, SUCLA2, SUCLG2, SUGT1, SULT1A4, SUMF2, SUMO3, SUMO4, SUPT5H, SUPT6H, SWAP70, SYAP1, SYMPK, SYNCRIP, SZRD1, TACC2, TACO1, TAGLN2, TALDO1, TARDBP, TARS1, TATDN1, TBC1D4, TBCA, TBCB, TBCD, TCEA1, TCEAL4, TCOF1, TCP1, TDP2, TECR, TERF2IP, TES, TESC, TFAM, TFG, TFRC, THEM4, THOC2, THOC3, THOP1, THTPA, THUMPD1, TIAL1, TIMM44, TIMM50, TIMMDC1, TIPRL, TKFC, TKT, TLN1, TM9SF2, TM9SF3, TM9SF4, TMED1, TMED10, TMED4, TMED9, TMEM109, TMEM165, TMEM205, TMEM33, TMEM70, TMPO, TMX1, TNPO1, TOMM22, TOMM34, TOMM40, TOMM5, TOMM70, TOR1AIP1, TPD52L2, TPI1, TPM1, TPM2, TPM3, TPM4, TPMT, TPP2, TPR, TPT1, TRAP1, TRIM28, TRIM33, TRIM47, TRIP10, TRIP13, TRIP6, TRMT1, TRMT10C, TRMT112, TRMT1L, TRNT1, TSEN15, TSFM, TSG101, TSN, TSPO, TSR1, TST, TTC1, TTC38, TTC4, TTLL12, TUBA1A, TUBA1C, TUBA4A, TUBA4B, TUBAL3, TUBB2B, TUBB4A, TUBB4B, TUBB6, TUBB8, TWF1, TWF2, TXLNA, TXLNG, TXN, TXN2, TXNDC12, TXNDC17, TXNDC5, TXNDC9, TXNL1, TXNRD1, TXNRD2, TYMP, TYMS, U2AF1, U2AF2, UBA1, UBA2, UBA6, UBE2D2, UBE2D3, UBE2K, UBE2L3, UBE2L5, UBE2M, UBE2N, UBE2O, UBE2T, UBE2V1, UBE2V2, UBE2Z, UBFD1, UBQLN1, UBQLN2, UBQLN4, UBR4, UBXN1, UBXN4, UCHL3, UCHL5, UCK2, UFC1, UFD1, UGDH, UGGT1, UGP2, UMPS, UNC45A, UQCRC1, UQCRC2, UQCRFS1, UQCRH, UQCRQ, UROD, USO1, USP11, USP14, USP15, USP5, USP7, USP9X, VAPA, VAPB, VASP, VAT1, VAV2, VBP1, VCL, VCP, VCPIP1, VDAC1, VDAC2, VIM, VKORC1, VPS26A, VPS29, VPS35, VTA1, WARS1, WBP2, WDR1, WDR73, WDR77, WRAP53, XPNPEP1, XPNPEP3, XPO1, XPO5, XPO7, XPOT, XRCC5, XRCC6, YARS1, YARS2, YBX1, YBX3, YKT6, YWHAB, YWHAG, YWHAH, YWHAQ, YWHAZ, YY1, ZC3H15, ZC3H18, ZC3HAV1, ZC3HC1, ZFR, ZNF326, ZNF428, ZNRD2, ZPR1, ZRANB2

Column: mmc5.xlsx-Suppl_Table_4_MMP9_proteins-Gene_Symbol
Genes (1816): AARS1, AARSD1, AASDHPPT, ABCC4, ABCD1, ABCD3, ABCE1, ABCF1, ABCF2, ABCF3, ABHD10, ABHD14B, ACAA1, ACAA2, ACACA, ACAD9, ACADM, ACADVL, ACAT1, ACAT2, ACBD3, ACIN1, ACLY, ACO1, ACO2, ACOT1, ACOT7, ACOX1, ACP1, ACP2, ACSL3, ACSL4, ACTA1, ACTB, ACTBL2, ACTG1, ACTG2, ACTL6A, ACTL8, ACTN1, ACTN4, ACTR1A, ACTR2, ACTR3, ADGRE5, ADH5, ADI1, ADK, ADPGK, ADRM1, ADSL, ADSS2, AFG3L2, AGPS, AGTRAP, AHCY, AHCYL1, AHNAK, AHSA1, AHSG, AIFM1, AIMP1, AIMP2, AIP, AK1, AK2, AKAP12, AKAP8L, AKR1A1, AKR1B1, AKR7A2, AKT2, ALB, ALDH18A1, ALDH1B1, ALDH5A1, ALDH7A1, ALDH9A1, ALDOA, ALDOC, ALPI, ALPP, ALYREF, AMPD2, ANKHD1, ANKRD17, ANP32A, ANP32B, ANP32E, ANXA1, ANXA11, ANXA2, ANXA3, ANXA4, ANXA5, ANXA6, ANXA7, AP1B1, AP1G1, AP2A1, AP2B1, AP3B1, APEH, APEX1, API5, APIP, APMAP, APOL2, APRT, ARAF, ARCN1, ARF1, ARF3, ARF4, ARF5, ARFGEF2, ARFIP2, ARHGDIA, ARHGEF1, ARIH1, ARL6IP1, ARL6IP5, ARL8A, ARMC6, ARPC1B, ARPC2, ARPC3, ARPC4, ARPC5, ARRB1, ASAH1, ASH2L, ASMTL, ASNS, ASS1, ATAD1, ATF1, ATG3, ATG4B, ATIC, ATL2, ATL3, ATP1A1, ATP1A2, ATP1B1, ATP1B3, ATP2A1, ATP2A2, ATP5F1A, ATP5F1B, ATP5F1C, ATP5F1D, ATP5IF1, ATP5MF, ATP5MK, ATP6AP2, ATP6V1A, ATP6V1B2, ATP6V1C1, ATP6V1H, ATXN10, ATXN2L, AUP1, B2M, B4GALT1, BABAM2, BAG2, BAG3, BAG6, BAIAP2L1, BASP1, BAX, BCAP31, BCCIP, BCLAF1, BID, BLVRA, BLVRB, BPNT1, BRCC3, BSG, BST2, BTF3, BTF3L4, BUB3, BZW1, BZW2, C1QBP, CACYBP, CAD, CALD1, CALM3, CALR, CALU, CAND1, CANX, CAP2, CAPG, CAPN1, CAPN2, CAPN7, CAPNS1, CAPRIN1, CAPZA1, CAPZA2, CAPZB, CARHSP1, CARM1, CARS1, CAST, CAT, CBFB, CBR1, CCAR2, CCDC117, CCDC124, CCDC43, CCDC47, CCDC6, CCDC86, CCT2, CCT3, CCT4, CCT5, CCT6A, CCT7, CCT8, CD151, CD276, CD44, CD46, CD55, CD59, CD63, CD99, CDC123, CDC23, CDC37, CDC42, CDC50A, CDK1, CDK2, CDK4, CDK6, CDK9, CDKN2A, CDV3, CERS2, CERT1, CES3, CFL1, CFL2, CHAC2, CHCHD3, CHCHD4, CHMP2A, CHMP4A, CHMP4B, CHMP5, CHORDC1, CIAO1, CIAPIN1, CKAP4, CKB, CLIC1, CLIC4, CLINT1, CLIP1, CLNS1A, CLPB, CLPTM1, CLPTM1L, CLPX, CLTA, CLTB, CLTC, CLU, CLUH, CMBL, CMPK1, CNBP, CNDP2, CNP, CNPY2, CNPY3, COASY, COLGALT1, COMT, COPA, COPB1, COPB2, COPE, COPG1, COPS2, COPS3, COPS5, COPZ1, COQ9, COTL1, COX15, COX4I1, COX5A, COX5B, COX6B1, COX6C, CPNE1, CPNE3, CPS1, CPSF2, CPT1A, CPT2, CREG1, CRIP1, CRIP2, CRK, CRKL, CRYZ, CS, CSDE1, CSE1L, CSNK2A1, CSRP1, CSTB, CSTF2, CTBP2, CTH, CTNNA1, CTPS1, CTPS2, CTSA, CTSB, CTSC, CTSD, CTSV, CTSZ, CTTN, CUL1, CUL2, CUL4A, CUL4B, CYB561D2, CYB5B, CYB5R3, CYBA, CYC1, CYCS, CYFIP1, CYRIB, DAB2, DAD1, DAP3, DARS1, DARS2, DAZAP1, DBN1, DBNL, DBR1, DCD, DCPH1, DCPS, DCTN1, DCTN2, DCTN5, DCTPP1, DCUN1D1, DDAH1, DDB1, DDI2, DDOST, DDT, DDX1, DDX17, DDX19B, DDX39A, DDX39B, DDX3X, DDX42, DDX46, DDX5, DENR, DES, DFFA, DHCR24, DHCR7, DHX15, DHX36, DHX9, DIABLO, DIAPH1, DLAT, DLD, DLST, DMAC1, DMD, DNAAF5, DNAJA1, DNAJA2, DNAJB1, DNAJB11, DNAJB4, DNAJB6, DNAJC10, DNAJC7, DNAJC8, DNLZ, DNM1L, DNMBP, DNPH1, DPM1, DPM3, DPP3, DPYSL2, DRG2, DSTN, DTYMK, DUS2, DUS3L, DUT, DYNC1H1, DYNC1I2, DYNC1LI1, EARS2, ECE1, ECH1, ECHDC1, ECHS1, ECI2, EDC4, EDF1, EEF1A1, EEF1A2, EEF1B2, EEF1D, EEF1G, EEF2, EFEMP1, EFHD2, EFTUD2, EGFR, EHD1, EIF1AD, EIF1AX, EIF2A, EIF2B1, EIF2B2, EIF2B5, EIF2S1, EIF2S2, EIF2S3, EIF3A, EIF3B, EIF3C, EIF3D, EIF3E, EIF3F, EIF3G, EIF3H, EIF3I, EIF3J, EIF3K, EIF3L, EIF4A1, EIF4A3, EIF4B, EIF4E, EIF4G1, EIF4G2, EIF4H, EIF5A, EIF6, ELAC2, ELAVL1, ELMO2, ELOB, ELOC, ELP2, EMC1, EMC2, EMC7, EMD, EML4, ENAH, ENO1, ENO2, ENO3, ENOPH1, ENOSF1, EPB41L2, EPPK1, EPRS1, EPS15L1, ERGIC1, ERGIC3, ERLIN2, ERO1A, ERP29, ERP44, ESD, ESYT1, ESYT2, ETF1, ETFA, ETFB, ETFDH, ETHE1, EXOSC4, EXOSC7, EZR, F11R, FABP5, FADS1, FAF1, FAF2, FAH, FAHD2A, FAM120A, FAM50A, FARSA, FARSB, FASN, FASTKD4, FBLN1, FDFT1, FDPS, FDX1, FECH, FEN1, FERMT2, FH, FHL2, FKBP10, FKBP1A, FKBP1B, FKBP2, FKBP3, FKBP4, FKBP5, FKBP9, FLNA, FLNB, FLVCR1, FLYWCH2, FN3K, FNBP4, FOXK1, FSCN1, FTH1, FTL, FUBP1, FUBP3, FXN, FXR1, G3BP1, G3BP2, G6PD, GABARAPL1, GAGE10, GAGE12I, GAGE2A, GALE, GALK1, GALNT2, GAMT, GANAB, GAPDH, GAPDHS, GAPVD1, GARS1, GART, GATB, GBE1, GBF1, GCHFR, GCLC, GCLM, GCN1, GDA, GDI1, GDI2, GEMIN5, GFER, GFM1, GFPT1, GINS1, GINS4, GIPC1, GLA, GLB1, GLO1, GLOD4, GLRX3, GLUD1, GMPS, GNAI2, GNAI3, GNAS, GNB1, GNB2, GNE, GNL1, GNPDA1, GNPNAT1, GNS, GOLIM4, GOLM1, GOLPH3, GOLT1B, GORASP2, GOT1, GOT2, GPD2, GPI, GPS1, GRHPR, GRN, GRPEL1, GRSF1, GRWD1, GSDME, GSK3B, GSN, GSPT1, GSPT2, GSR, GSS, GSTM3, GSTO1, GSTP1, GTF2I, GTF3C4, GYG1, GYS1, H2AC20, H2BC18, H2BC21, H3Y2, HACD2, HACD3, HACL2, HADHA, HADHB, HARS1, HAT1, HCCS, HCFC1, HDAC1, HDAC2, HDGF, HDHD5, HDLBP, HEBP1, HECTD1, HEXIM1, HGH1, HGS, HINT1, HK2, HLA-A, HLA-B, HLA-C, HMGCS1, HMGN5, HMOX1, HMOX2, HNMT, HNRNPA0, HNRNPA1, HNRNPA2B1, HNRNPA3, HNRNPAB, HNRNPC, HNRNPCL1, HNRNPCL2, HNRNPD, HNRNPDL, HNRNPF, HNRNPH1, HNRNPH2, HNRNPH3, HNRNPK, HNRNPL, HNRNPM, HNRNPR, HNRNPU, HNRNPUL1, HNRNPUL2, HOOK3, HPD, HPDL, HPRT1, HSD17B10, HSD17B4, HSDL2, HSF1, HSP90AA1, HSP90AB1, HSP90B1, HSPA1B, HSPA1L, HSPA4, HSPA4L, HSPA5, HSPA6, HSPA8, HSPA9, HSPB1, HSPBP1, HSPD1, HSPE1, HSPH1, HTATIP2, HTATSF1, HUWE1, HYOU1, IARS1, IARS2, ICAM1, IDE, IDH1, IDH2, IDH3A, IDH3B, IDH3G, IDI1, IFI30, IFI35, IFITM3, IGBP1, IGF2BP3, IGF2R, ILF2, ILF3, IMMT, IMPA1, IMPA2, IMPDH1, IMPDH2, INF2, INTS3, IPO4, IPO5, IPO7, IPO9, IQGAP1, ISCA2, ISOC1, ITGB1, ITPA, IVD, IWS1, JMJD6, JPT1, JPT2, JUP, KANK4, KARS1, KHDRBS1, KHSRP, KIF11, KIF5B, KIFBP, KLC1, KLC4, KMT2A, KPNA1, KPNA2, KPNA3, KPNA4, KPNA6, KPNB1, KRT1, KRT10, KRT17, KRT18, KRT2, KRT6C, KRT8, KRT9, KTN1, KYNU, L3HYPDH, LACTB2, LAMA5, LAMB1, LAMC1, LAMP1, LAMP2, LANCL1, LAP3, LARS1, LARS2, LASP1, LDHA, LDHAL6A, LDHB, LDHC, LETM1, LGALS1, LGALS3BP, LIG1, LIMA1, LIN7C, LMAN1, LMAN2, LMAN2L, LMNA, LMNB1, LMNB2, LONP1, LPCAT1, LPP, LRBA, LRPAP1, LRPPRC, LRRC40, LRRC47, LRRFIP1, LTA4H, LTV1, LUC7L2, LUC7L3, LXN, M6PR, MACF1, MAGED2, MAGOH, MALSU1, MAN2B1, MANF, MAP2K2, MAP2K3, MAP4, MAP7, MAPK1, MAPK3, MAPRE1, MAPRE2, MARCKSL1, MARS1, MARS2, MAT2A, MAT2B, MATR3, MAZ, MBNL2, MCAM, MCCC2, MCM2, MCM3, MCM4, MCM5, MCM6, MCM7, MCMBP, MDH1, MDH2, ME1, MECR, MED20, MEMO1, MEPCE, MESD, METAP2, METTL1, MFF, MGST3, MIA3, MIF, MIPEP, MIX23, MLEC, MMP9, MNAT1, MOB1A, MOCS2, MOGS, MPST, MPZL1, MRI1, MRPL1, MRPL13, MRPL15, MRPL16, MRPL18, MRPL19, MRPL2, MRPL24, MRPL37, MRPL38, MRPL39, MRPL4, MRPL42, MRPL45, MRPL46, MRPL47, MRPL48, MRPL58, MRPS10, MRPS12, MRPS18A, MRPS22, MRPS27, MRPS28, MRPS30, MRPS35, MRPS5, MRPS9, MSH2, MSI2, MSMO1, MSN, MT-CO2, MTA2, MTAP, MTARC1, MTCH2, MTHFD1, MTHFD1L, MTHFD2, MTRR, MTX1, MVP, MXRA7, MYG1, MYH10, MYH13, MYH9, MYL12B, MYL6, MYL9, MYO1B, MYO1C, MYO1E, MYOF, NAA10, NAA15, NACA, NACAD, NADK2, NAE1, NAGK, NAMPT, NANS, NAP1L1, NAP1L4, NAPA, NAPRT, NARS1, NARS2, NASP, NAXE, NCAPD2, NCAPG, NCAPH, NCBP1, NCBP2, NCCRP1, NCLN, NCSTN, NDRG3, NDUFAB1, NDUFAF3, NDUFAF7, NDUFB2, NDUFB8, NDUFS1, NDUFS2, NDUFS3, NDUFS6, NDUFS7, NDUFS8, NDUFV1, NELFB, NENF, NFKB2, NFS1, NFU1, NHERF1, NHERF2, NIBAN2, NIPSNAP1, NIPSNAP2, NIT2, NLN, NMD3, NME1, NME2, NMRAL1, NMT1, NNMT, NNT, NOB1, NOL3, NOMO2, NONO, NPEPPS, NPM1, NQO1, NQO2, NRDC, NSDHL, NSF, NSFL1C, NSUN2, NTMT1, NUCB1, NUCKS1, NUCLEOLIN, NUDC, NUDCD1, NUDCD2, NUDT3, NUDT4, NUDT5, NUDT9, NUMA1, NUP155, NUP160, NUP205, NUP214, NUP43, NUP85, NUP88, NUP93, NUP98, NXN, OAT, OCIAD1, OGA, OGDH, OGFR, OGT, OLA1, ORMDL1, OSBP, OSBPL9, OSTF1, OSTM1, OTUB1, OTUD5, OTUD6B, OTULIN, OXCT1, OXSR1, P3H1, P4HA1, P4HA2, P4HB, PA2G4, PABPC1, PABPC1L, PABPC4, PACSIN2, PACSIN3, PAFAH1B1, PAFAH1B2, PAFAH1B3, PAICS, PAIP1, PAK2, PARK7, PARVA, PAWR, PBK, PC, PCBP1, PCBP2, PCMT1, PCNA, PCNP, PCYOX1, PDAP1, PDCD4, PDCD5, PDCD6, PDCD6IP, PDE12, PDHA1, PDHB, PDIA3, PDIA4, PDIA6, PDLIM1, PDLIM5, PDXDC1, PDXK, PDXP, PEBP1, PELP1, PES1, PEX14, PEX19, PFAS, PFDN2, PFKL, PFKM, PFKP, PFN1, PFN2, PGAM1, PGD, PGK1, PGLS, PGM1, PGM2, PGM3, PGP, PGRMC1, PGRMC2, PHB1, PHB2, PHF23, PHF5A, PHGDH, PHPT1, PIGS, PIR, PITPNB, PKLR, PKM, PKN2, PLA2G4A, PLD3, PLEC, PLIN3, PLOD1, PLOD2, PLOD3, PLP2, PLS3, PLXNB2, PM20D2, PMM2, PMPCA, PMPCB, PMVK, PNO1, PNP, PNPT1, POGLUT3, POLA2, POLD1, POLDIP2, POLE3, POLR1C, POP7, POR, POTEE, POTEF, PPA1, PPA2, PPAT, PPIA, PPIAL4C, PPIB, PPID, PPIF, PPIH, PPIL1, PPM1G, PPME1, PPP1CA, PPP1CC, PPP1R11, PPP1R12A, PPP1R14B, PPP1R2B, PPP1R8, PPP2CB, PPP2R1A, PPP2R1B, PPP2R2A, PPP2R5D, PPP4C, PPP5C, PPP6C, PPT1, PRDX1, PRDX2, PRDX3, PRDX4, PRDX5, PRDX6, PREP, PRKACB, PRKAR1A, PRKAR2A, PRKCSH, PRKDC, PRMT1, PRMT5, PROCR, PRPF19, PRPF4, PRPF8, PRPS1, PRPS2, PRPSAP1, PRPSAP2, PRRC1, PRRC2C, PRSS1, PRSS56, PSAP, PSAT1, PSMA1, PSMA2, PSMA3, PSMA4, PSMA5, PSMA6, PSMA7, PSMB1, PSMB2, PSMB3, PSMB4, PSMB5, PSMB6, PSMB7, PSMB8, PSMB9, PSMC1, PSMC2, PSMC3, PSMC4, PSMC5, PSMC6, PSMD1, PSMD11, PSMD12, PSMD13, PSMD2, PSMD3, PSMD4, PSMD5, PSMD6, PSMD7, PSMD8, PSMD9, PSME1, PSME2, PSME3, PSME3IP1, PSME4, PSMG1, PSMG2, PSPH, PTBP1, PTBP3, PTGES2, PTGES3, PTGS1, PTMA, PTMS, PTPA, PTPN1, PTPN11, PUF60, PURA, PUS1, PUS7, PXN, PYCR1, PYCR2, PYGB, PYGL, PYM1, QARS1, QNG1, QPRT, QSOX2, RAB10, RAB11B, RAB14, RAB1A, RAB21, RAB2A, RAB32, RAB35, RAB5A, RAB5B, RAB5C, RAB6A, RAB7A, RAB9A, RAC1, RACK1, RAD21, RAD23A, RAD23B, RAD50, RAE1, RALY, RAN, RANBP1, RANBP10, RANBP2, RANBP3, RANBP9, RANGAP1, RAP1A, RAP1B, RAP1GDS1, RARS1, RBBP4, RBBP7, RBM10, RBM12, RBM17, RBM25, RBM39, RBM4, RBM8A, RBMX, RBX1, RCC1, RCC2, RCN1, RCN2, RCN3, RDH10, RDH11, RDX, RECQL, RELA, RER1, REXO2, RFC4, RFC5, RGS10, RHEB, RHOA, RHOC, RIOK1, RIOK2, RNASEH2B, RNF114, RNF20, RNH1, RNPEP, ROCK2, RPA2, RPAP3, RPL10, RPL10A, RPL11, RPL12, RPL13, RPL13A, RPL14, RPL15, RPL17, RPL18, RPL18A, RPL19, RPL21, RPL22, RPL23, RPL23A, RPL24, RPL26, RPL27, RPL27A, RPL28, RPL29, RPL3, RPL30, RPL31, RPL34, RPL35, RPL35A, RPL36, RPL36AL, RPL37, RPL4, RPL5, RPL6, RPL7, RPL7A, RPL8, RPLP0, RPN1, RPN2, RPRD1A, RPS10, RPS11, RPS13, RPS14, RPS15, RPS15A, RPS16, RPS17, RPS18, RPS19, RPS2, RPS20, RPS21, RPS23, RPS25, RPS26, RPS27, RPS27A, RPS28, RPS29, RPS3, RPS3A, RPS4X, RPS4Y1, RPS5, RPS6, RPS6KA1, RPS6KA3, RPS7, RPS8, RPS9, RPSA, RRBP1, RRM1, RRM2, RTCB, RTF2, RTN3, RTN4, RTRAF, RUVBL1, RUVBL2, S100A13, S100A4, SACM1L, SAE1, SAFB, SAFB2, SAR1A, SARNP, SARS1, SARS2, SBDS, SCAF1, SCAMP3, SCARB1, SCCPDH, SCFD1, SCRN1, SDCBP, SDF2, SDF2L1, SDF4, SDHA, SDHAF2, SDHB, SDHC, SEC11A, SEC13, SEC14L1, SEC22B, SEC23A, SEC24C, SEC31A, SEC61A1, SEC61G, SEC63, SEL1L, SELENBP1, SEPHS1, SEPTIN2, SEPTIN7, SEPTIN9, SERBP1, SERPINB1, SERPINH1, SET, SF1, SF3A1, SF3A2, SF3A3, SF3B1, SF3B2, SF3B3, SF3B4, SFN, SFPQ, SFXN1, SGTA, SH3GL1, SH3GLB2, SH3PXD2B, SHC1, SHMT1, SHMT2, SHTN1, SIGMAR1, SKP1, SLC16A1, SLC16A3, SLC1A5, SLC25A1, SLC25A10, SLC25A13, SLC25A17, SLC25A22, SLC25A3, SLC25A31, SLC25A4, SLC25A5, SLC25A6, SLC39A14, SLC3A2, SLC7A5, SLIRP, SLK, SMARCAD1, SMARCC2, SMC2, SMC4, SMS, SMU1, SND1, SNRNP200, SNRNP70, SNRPA1, SNRPD1, SNRPD3, SNRPE, SNRPF, SNX1, SNX12, SNX2, SNX27, SNX3, SNX6, SOAT1, SOD1, SORD, SORT1, SP1, SPAG7, SPAG9, SPART, SPR, SPTAN1, SPTBN1, SQSTM1, SRM, SRP14, SRP19, SRP68, SRPRB, SRRM2, SRRT, SRSF1, SRSF3, SRSF6, SRSF7, SRSF8, SSB, SSBP1, SSR1, SSR3, SSR4, SSU72, ST13, STAG2, STAM, STAT1, STAT3, STIP1, STK26, STMN1, STMN2, STOM, STOML2, STRAP, STRN, STRN4, STT3A, STT3B, STUB1, STX7, STXBP1, SUB1, SUCLA2, SUCLG2, SUGT1, SULT1A4, SUMF2, SUMO3, SUMO4, SUPT5H, SUPT6H, SURF4, SWAP70, SYAP1, SYMPK, SYNCRIP, SZRD1, TACC2, TACO1, TAGLN2, TALDO1, TAPBP, TARDBP, TARS1, TATDN1, TBC1D4, TBCA, TBCB, TBCD, TBCE, TCEA1, TCEAL4, TCOF1, TCP1, TDP2, TECR, TERF2IP, TES, TESC, TFAM, TFG, TFRC, THEM4, THOC2, THOC3, THOP1, THTPA, THUMPD1, TIAL1, TIMM44, TIMM50, TIMMDC1, TIPRL, TKFC, TKT, TLN1, TM9SF2, TM9SF3, TM9SF4, TMED1, TMED10, TMED4, TMED9, TMEM109, TMEM165, TMEM205, TMEM33, TMEM70, TMPO, TMX1, TNPO1, TOMM22, TOMM34, TOMM40, TOMM5, TOMM70, TOR1AIP1, TPD52L2, TPI1, TPM1, TPM2, TPM3, TPM4, TPMT, TPP2, TPR, TPT1, TRAP1, TRIM28, TRIM33, TRIM47, TRIP10, TRIP13, TRIP6, TRMT1, TRMT10C, TRMT112, TRMT1L, TRNT1, TSEN15, TSFM, TSG101, TSN, TSPO, TSR1, TST, TTC1, TTC38, TTC4, TTLL12, TUBA1A, TUBA1C, TUBA4A, TUBA4B, TUBAL3, TUBB, TUBB2B, TUBB4A, TUBB4B, TUBB6, TUBB8, TWF1, TWF2, TXLNA, TXLNG, TXN, TXN2, TXNDC12, TXNDC17, TXNDC5, TXNDC9, TXNL1, TXNRD1, TXNRD2, TYMP, TYMS, U2AF1, U2AF2, UBA1, UBA2, UBA6, UBE2D2, UBE2D3, UBE2K, UBE2L3, UBE2L5, UBE2M, UBE2N, UBE2O, UBE2T, UBE2V1, UBE2V2, UBE2Z, UBFD1, UBQLN1, UBQLN2, UBQLN4, UBR4, UBXN1, UBXN4, UCHL3, UCHL5, UCK2, UFC1, UFD1, UGDH, UGGT1, UGP2, UMPS, UNC45A, UQCRC1, UQCRC2, UQCRFS1, UQCRH, UQCRQ, UROD, USO1, USP11, USP14, USP15, USP5, USP7, USP9X, VAPA, VAPB, VARS1, VASP, VAT1, VAV2, VBP1, VCL, VCP, VCPIP1, VDAC1, VDAC2, VIM, VKORC1, VPS26A, VPS29, VPS35, VTA1, WARS1, WBP2, WDR1, WDR73, WDR77, WRAP53, XPNPEP1, XPNPEP3, XPO1, XPO5, XPO7, XPOT, XRCC5, XRCC6, YARS1, YARS2, YBX1, YBX3, YKT6, YWHAB, YWHAE, YWHAG, YWHAH, YWHAQ, YWHAZ, YY1, ZC3H15, ZC3H18, ZC3HAV1, ZC3HC1, ZFR, ZNF326, ZNF428, ZNRD2, ZPR1, ZRANB2, ZYX
